Source: Rummagene, which extracts columns of genes from supplementary tables. Genes are given as human symbols even where the study used another organism, and not in the table's order.

Genes (10): ADAMTS15 FGFBP1 GSG1L IGF2BP1 INTS6 POSTN SERPINE3 SOST TAPT1 TNFSF11
Column: srep45317.nxml--Candidate_gene
Caption: the associated SNP and identified a total of 10 candidate genes or gene families (**Table 3**)  Loci associated with bone traits in crossbred layer populationRANKLSERPINE3INTS6POSTNTAPT1FGFBP1GSG1LADAMTS15SOSTIGF2BP1

Paper: PMC5382839
